Paper: PMC10828548
Gene lists read by software from the paper's tables and supplementary files (Rummagene). Names were converted to human gene symbols, whatever the organism studied; row order is not kept.

Column: mmc1.pdf-0-Unnamed_0; mmc1.pdf-0-Unnamed_2; mmc3.pdf-17-Unnamed_0; mmc3.pdf-17-Unnamed_2
Genes (6): ADAM22 LGI4 LGI1 ADAM23 LGI3 LGI2
